Paper: PMC12272615
Source: Rummagene, which extracts columns of genes from supplementary tables. Genes are given as human symbols even where the study used another organism, and not in the table's order.

Column: main.nxml-Table_1-Gene
Genes (11): CD163, CD86, GAPDH, IL10, IL6, MRC1, MSR1, SOCS3, STAT3, STAT6, VEGFA
